Paper: PMC12482505
Source: Rummagene, which extracts columns of genes from supplementary tables. Genes are given as human symbols even where the study used another organism, and not in the table's order.

Column: 13293_2025_752_MOESM1_ESM.xlsx-Table_S11_Drug_Screening_Res-gene
Genes (12): AR AURKA ESR1 GSK3B HDAC9 IKBKB MAPK1 MAPK14 NFKB1 NR3C1 PPARG RELA
